Paper: PMC9288379
Gene lists read by software from the paper's tables and supplementary files (Rummagene). Names were converted to human gene symbols, whatever the organism studied; row order is not kept.

Column: 10654_2022_877_MOESM3_ESM.xlsx-1_Supp_Table_LASSO_base-Unnamed_5
Caption: Supplementary file3 Table 1: Results from the base stability selection model. Models are adjusted on age and sex (unpenalised). Stably selected CpG sites are reported, along with their selection proportions and their average β-coefficient conditionally on selection across the 1000 subsamples. Table 2: Results from the adjusted stability selection model. Models are adjusted on age, sex and CSI (unpenalised). Stably selected CpG sites are reported, along with their selection proportions and their average β-coefficient conditionally on selection across the 1000 subsamples
Genes (20): KCNT1 CCT8L2 NTPCR RTKN F2RL3 ARL16 PRDM16 ATP8A2 RORA AHRR TTYH3 NFATC1 ALPG ZFP36L2 CBX4 SLC12A7 CAVIN2 RCAN1 BRSK1 SSTR5

Column: 10654_2022_877_MOESM3_ESM.xlsx-2_Supp_Table_LASSO_adjusted-Unnamed_5
Genes (38): MAP3K9 EPPK1 FGF16 RORA RNF17 CCT8L2 SLC12A7 RTKN NTPCR ATP8A2 PRDM16 GPR61 ARL16 SDF4 ITGAX HOXC4 STK10 CABP5 ENTPD3 STRN CYP20A1 BRSK1 TRIM56 KCNT1 TTYH3 TMEM177 SSTR5 CDH8 PPP1R42 NFATC1 OR12D2 PLCH2 WNT7A PIEZO1 MTHFS SDHA CBX4 NFIA
